Paper: PMC7730424
Source: Rummagene, which extracts columns of genes from supplementary tables. Genes are given as human symbols even where the study used another organism, and not in the table's order.

Column: 41525_2020_161_MOESM2_ESM.xlsx-Table_S2_03Jun20_SNG-Unnamed_2
Caption: The pipeline ranked 2**1**  Supplementary Data 1
Genes (100): ABCA4, ANKRD11, ARID1A, ARID1B, ARX, ATM, ATP6V0A2, BMP2, BRAF, BSCL2, CBFA2T2, CC2D2A, CEP152, CHD7, COL11A2, COL7A1, CREBBP, DHCR7, DNAJC30, EFNB1, EHMT1, EPG5, EVC2, FBN1, FGFR2, FGFR3, FLNA, FLNB, FOXG1, FRMPD4, GAS1, GATAD2B, GJB2, GLI2, GNAI3, GNAS, HSPG2, IRF6, KANSL1, KIF7, KMT2D, KRAS, LAMB3, LETM1, LRP2, LRP5, MAP2K1, MBD5, MECP2, MED12, MT-ND4, MYH3, NF1, NFIX, NIPBL, NRAS, NSD1, NSD2, OCA2, PIEZO2, PIK3CA, PLOD1, PTCH1, PTCHD1, RAB3GAP2, RAI1, RASA1, REEP1, RIT1, ROR2, SARDH, SCN5A, SEMA3E, SHANK3, SKIC2, SLC26A4, SLC3A1, SLC45A2, SLC6A19, SLITRK1, SMAD4, SMARCA4, SNRPB, SOX10, SPECC1L, SPTAN1, SRCAP, SYNE2, TBCE, TBX5, TCF4, TCTN2, TEK, TRPM4, TRPS1, TRPV4, UBE3A, VPS13B, WDR35, WT1

Column: 41525_2020_Article_161.nxml--Gene
Caption: Based on the review of the 1**4**  Details of pipeline performance for 18 candidate molecular diagnoses for previously unsolved cases based on Illumina TruSight or Ion Torrent sequencing as indicated. These 18 candidate variants were considered of immediate clinical relevance upon clinical reviewPTCH1EHMT1ARID1ANFIXGLI2ANKRD11GAS1LRP5BMP2SHANK3KMT2DFRMPD4RAI1TCF4EPG5BRAF
Genes (16): ANKRD11, ARID1A, BMP2, BRAF, EHMT1, EPG5, FRMPD4, GAS1, GLI2, KMT2D, LRP5, NFIX, PTCH1, RAI1, SHANK3, TCF4
